Paper: PMC8657411
Gene lists read by software from the paper's tables and supplementary files (Rummagene). Names were converted to human gene symbols, whatever the organism studied; row order is not kept.

Column: fphar-12-779779.nxml--m6A_Regulators
Caption: CD4+ and CD8+ T cells in the blood and tumors (Duhen et al., 2021) (**Table 2**)  Immunotherapeutic methods and targets of HNSCCsHuR (ELAVL1)ZAR1CD155P53PD-1/ PD-L1ADAR1CD4+ and CD8+ T cell
Genes (13): CD44, RBM15, YTHDF1, YTHDF3, HDGF, YTHDF2, FTO, ALKBH5, TK1, METTL3, YTHDC2, MKI67, FSCN1

Column: fphar-12-779779.nxml--Target
Caption: CD4+ and CD8+ T cells in the blood and tumors (Duhen et al., 2021) (**Table 2**)  Immunotherapeutic methods and targets of HNSCCsHuR (ELAVL1)ZAR1CD155P53PD-1/ PD-L1ADAR1CD4+ and CD8+ T cell
Genes (5): ADAR, TP53, PVR, CD4, ZAR1
